Paper: PMC9106585
Source: Rummagene, which extracts columns of genes from supplementary tables. Genes are given as human symbols even where the study used another organism, and not in the table's order.

Column: 41556_2022_910_MOESM3_ESM.xlsx-supplementary_table_3-Unnamed_1
Caption: using site-directed mutagenesis to ablate the protospacer adjacent motif site targeted by the guide Sox2_CRISPR_**1**  Supplementary Tables 1–10
Genes (5): ZC3H11A ZNF384 CHD2 MAFK HCFC1
